Source: Rummagene, which extracts columns of genes from supplementary tables. Genes are given as human symbols even where the study used another organism, and not in the table's order.

Genes (8): ATF4, DDIT3, TRAF2, MAPK8, EIF2AK3, ERN1, HSPA5, ATF6
Column: AME2-8-2069.nxml-TABLE_1-Gene

Paper: PMC12746179
